Paper: PMC8637557
Source: Rummagene, which extracts columns of genes from supplementary tables. Genes are given as human symbols even where the study used another organism, and not in the table's order.

Column: MOL2-15-3691-s007.docx-0-Gene
Caption: ± 0.66 the most underexpressed and overexpressed genes, respectively, among the transcripts analyzed (Table **S1**)  Table S1. Expression values of DNA damage repair‐related genes  Click here for additional data file
Genes (118): TOP3A PARP1 XRCC3 RAD21 DNAJC7 XRCC5 PMS1 LIG3 XPA POLL CCNO BRCA1 TDG MLH1 DNAJC5 DNAJC14 ERCC1 XRCC4 DNAJC9 RAD51 PARP3 APEX1 MSH3 ERCC8 DNAJA1 ATXN3 POLD3 MPG NEIL2 RPA1 XRCC2 XAB2 RAD23B MRE11 MSH5 DNAJC16 FEN1 RAD54L DNAJC8 RAD50 RAD52 DNAJC21 MSH6 MUTYH CDK7 DNAJA3 MMS19 TOP3B BRCA2 PARP2 EXO1 DNAJC12 ERCC3 NTHL1 TREX1 DNAJB7 DNAJC5B DNAJB6 PMS2 RAD51D ERCC2 MLH3 CCNH LIG1 DNAJB2 DNAJA4 DNAJB13 RAD51C XPC DNAJC6 MSH4 XRCC6 MSH2 PNKP POLB UNG OGG1 RAD18 SLK RPA3 DNAJC15 DNAJC11 XRCC1 DNAJC3 ATP23 RFC1 DNAJC4 DNAJB14 DNAJB1 SMUG1 DDB2 DNAJB9 DNAJB8 APEX2 LIG4 DNAJC17 ATR DMC1 MGMT DNAJC13 ATM NEIL1 DNAJB11 PRKDC DNAJC5G DNAJC18 NEIL3 DNAJB12 DNAJA2 DNAJC1 BRIP1 ERCC5 ERCC6 RAD51B ERCC4 DNAJB5 RAD23A DNAJC10

Column: MOL2-15-3691-s010.docx-0-Unnamed_0
Caption: significantly detected, by FDR, when the grouping was responders (CR+PR) vs non‐responders patients (Table **S4**)  Table S4. Differential gene expression according to objective response  Click here for additional data file
Genes (9): ATR DNAJC10 MGMT XRCC2 DNAJC13 DNAJC3 UNG RAD51D SLK

Column: MOL2-15-3691-s008.docx-0-Gene
Caption: significantly underexpressed (i.e., DDB2, DNAJA1, DNAJA2, DNAJB2, DNAJC10, DNAJC14, DNAJC16, ERCC3, ERCC6, MMS19, MSH2, PM**S2**)  Table S2. Gene significantly expressed between L‐sarcoma and non‐L‐sarcomas and between grade 3 tumors vs grade 1 + 2 tumors  Click here for additional data file
Genes (34): TREX1 DNAJA2 RAD54L DNAJC10 MSH6 ERCC3 DNAJB5 XRCC5 DNAJC1 DNAJC16 FEN1 SMUG1 ERCC6 BRIP1 DNAJC14 PRKDC RPA3 RAD21 EXO1 NEIL3 DDB2 DNAJA1 APEX2 XPC XRCC3 NEIL2 MMS19 DNAJB2 RAD51 ATM DNAJC11 TDG PMS2 MSH2

Column: MOL2-15-3691-s011.docx-0-Unnamed_0
Caption: to clinical variables with an independent value for PFS in the multivariate analysis: Table **S5**  Table S5. Differential gene expression according to histologic subtype grouping  Click here for additional data file
Genes (28): ERCC3 DDB2 XPC ATM DNAJA2 DNAJB14 MLH3 DNAJC16 ATP23 MMS19 PARP1 SMUG1 ERCC6 BRIP1 NEIL2 PMS2 DNAJC10 DNAJC7 PMS1 DNAJC8 DNAJB2 DNAJC14 PARP3 ERCC1 XRCC2 DNAJB5 POLD3 RAD23A

Column: MOL2-15-3691-s002.docx-0-Unnamed_0
Caption: for PFS in the multivariate analysis: Table S5 (L‐sarcomas vs other subtypes) and Table **S6**  Table S6. Differential gene expression according to tumor location  Click here for additional data file
Genes (28): RAD21 MLH3 PMS1 DNAJC16 XRCC5 MSH5 MPG RPA1 PARP1 ERCC1 DNAJC7 RAD51D POLL ATM DNAJB8 DNAJC4 PMS2 PARP3 POLD3 DNAJB2 DNAJC15 TOP3B BRIP1 TDG RAD52 MRE11 NEIL3 DNAJC5
